Gene lists read by software from the paper's tables and supplementary files (Rummagene). Names were converted to human gene symbols, whatever the organism studied; row order is not kept.

Genes (5): AQP1 AQP3 AQP4 MVP VDAC2
Column: pharmaceuticals-16-01697.nxml--Protein
Caption: and C-PAC mitigation, we analyzed the publicly available GEO dataset GSE26886, as referenced in **Table 5**  Transporters significantly dysregulated in the human EAC dataset (GSE26886) in parallel with transporters altered in the rat reflux-induced EAC model (p < 0.05)ABCB2ABCB3ABCB4ABCC1ABCC3ABCC4ABCC6ABCC10SLC6A14SLC6A20SLC7A7SLC7A11SLC9A1SLC15A2SLC24A3SLC25A11SLC25A13AQP1MVP

Paper: PMC10747310
